Paper: PMC5500537
Source: Rummagene, which extracts columns of genes from supplementary tables. Genes are given as human symbols even where the study used another organism, and not in the table's order.

Column: 41598_2017_5044_MOESM2_ESM.xls-Table_S10-Edge_weight_for_module_magenta
Caption: ignored in this study. The size of modules ranged from 38 (cyan module) to **2**  Supplementary file 2
Genes (179): A2M, AADAT, ABI3BP, ACADSB, ACTA2, AKAP7, AKR1B10, ANGPTL6, ANK3, ANTXR1, ANXA2, ANXA4, ANXA5, ARHGAP10, ARHGAP18, ASAP1, ASPN, BCKDHB, BIRC3, C7, CAP2, CAPN2, CARD6, CAV1, CAV2, CCDC3, CCND1, CD24, CD93, CHI3L1, CHST9, CLDN11, CLEC14A, CNDP1, CNNM3, COL1A1, COL1A2, COL3A1, COL4A1, COL4A2, COL6A3, COQ10A, COX7A1, CTTNBP2NL, CXCL10, CXCL12, CXCL6, CYBRD1, CYP2C19, CYTH3, DCN, DKK3, DNAJC10, EEIG2, EFEMP1, EFEMP2, EHF, ELK3, ENPP2, ERICH1, FABP4, FBN1, FGFR2, FHL1, FPGS, FRMD6, FSTL1, FXYD2, FZD1, GJA1, GLS, GOLM1, GPER1, GSN, GUCY1A1, HDAC9, HGF, IER5, IGFBP7, ITGA9, ITGAV, ITGB1, JAG1, JAKMIP2, KCNMA1, KCNN2, KCTD12, LAMB1, LHFPL6, LIMA1, LUM, LXN, MAP2, MGP, MID1, MITF, MSRB3, MTARC2, MTHFD2, MTMR2, MYCL, MYO5A, NAGS, NCK2, NCOA7, NEDD9, NEU4, NID2, NIN, NR1I2, NSMAF, OAT, OLFML3, PAG1, PALLD, PAM, PCOLCE2, PDGFRA, PEA15, PECAM1, PMP22, PNMA1, PRSS23, PSAT1, PTGIS, RASSF3, RB1, RFNG, RHOQ, RIN2, ROBO1, S100A10, S100A13, S100A6, S1PR3, SCPEP1, SELENOM, SEPTIN8, SERPINB9, SERPINE2, SESN2, SFRP1, SH3YL1, SLC12A2, SLC13A5, SLC16A10, SLC25A24, SLC39A5, SLC9D1, SOX4, SPARC, SPINT2, SPON2, SPP1, SRPX, SWAP70, SYNPO2, TAGLN, TANC1, TAX1BP3, TCEAL9, TES, TGFBI, THBS1, THBS2, THOP1, TIMP1, TNFRSF12A, TPM1, TRIM22, TUBA1A, TUBB6, TYMS, UPB1, UXS1, XRCC5, YBX3, ZEB2, ZFPM2

Column: 41598_2017_5044_MOESM2_ESM.xls-Table_S10-Unnamed_1
Caption: ignored in this study. The size of modules ranged from 38 (cyan module) to **2**  Supplementary file 2
Genes (185): A2M, AADAT, ABI3BP, ACADSB, ACTA2, AKAP7, ANGPTL6, ANK3, ANTXR1, ANXA2, ANXA4, ANXA5, ARHGAP10, ARHGAP18, ASAP1, ASPN, BCKDHB, BIRC3, C1orf198, C7, CAP2, CAPN2, CARD6, CAV1, CAV2, CCDC3, CCND1, CD24, CD93, CHST9, CLDN11, CLEC14A, CNDP1, CNNM3, COL1A1, COL1A2, COL3A1, COL4A1, COL4A2, COL6A3, COQ10A, COX7A1, CTTNBP2NL, CXCL10, CXCL12, CXCL6, CYBRD1, CYTH3, DCN, DKK3, DNAJC10, EEIG2, EFEMP1, EFEMP2, EHF, ELK3, ENPP2, ERICH1, ERICH5, FBN1, FGFR2, FHL1, FPGS, FRMD6, FSTL1, FUCA2, FXYD2, FZD1, GJA1, GLS, GOLM1, GPER1, GSN, GUCY1A1, HDAC9, HGF, IER5, IFNGR2, IGFBP7, ITGA9, ITGAV, ITGB1, JAG1, JAKMIP2, KCNMA1, KCNN2, KCTD12, LAMB1, LHFPL6, LIMA1, LUM, LXN, MAP2, MEAF6, MGP, MID1, MITF, MSRB3, MTARC2, MTHFD2, MTMR2, MYCL, MYO5A, NAGS, NCK2, NCOA7, NEDD9, NEU4, NID2, NIN, NR1I2, NSMAF, OAT, OLFML3, OVGP1, PAG1, PALLD, PAM, PCOLCE2, PDGFRA, PEA15, PECAM1, PEX11G, PMP22, PNMA1, PRSS23, PSAT1, PTGIS, RASSF3, RB1, RFNG, RHOQ, RIN2, ROBO1, S100A10, S100A13, S100A6, S1PR3, SCPEP1, SELENOM, SEPTIN8, SERPINB9, SERPINE2, SESN2, SFRP1, SFXN3, SH3YL1, SLC12A2, SLC13A5, SLC16A10, SLC25A24, SLC39A5, SLC9D1, SOX4, SPARC, SPINT2, SPON2, SPP1, SRPX, SWAP70, SYNPO2, TACC1, TAGLN, TANC1, TAX1BP3, TCEAL9, TES, TGFBI, THBS1, THBS2, THOP1, TIMP1, TMEM204, TNFRSF12A, TPM1, TRIM22, TUBA1A, TUBB6, TYMS, UPB1, UXS1, XRCC5, YBX3, ZEB2, ZFPM2
